Paper: PMC8747267
Source: Rummagene, which extracts columns of genes from supplementary tables. Genes are given as human symbols even where the study used another organism, and not in the table's order.

Column: plants-11-00042.nxml--Sample_Name
Caption: and one three-hour fraction (3 to 6 h) for each of the three localities (**Table 1**)  A total of 12 essential oil (EO) samples obtained for each of the 3 localitiesliquidphasePodgoricaF1F2F3F4NikšićF5F6F7F8KotorF9F10F11F12
Genes (10): ATP5PF, F7, F3, F8, F2, F11, F5, F10, F9, F12
